Paper: PMC3131574
Gene lists read by software from the paper's tables and supplementary files (Rummagene). Names were converted to human gene symbols, whatever the organism studied; row order is not kept.

Column: ijms-12-03489.nxml--Gene_Symbol
Caption: were successfully identified, including 9 up-regulated proteins and 3 down-regulated proteins (Figure 1 and **Table 1**)  Differently expressed proteins between A549/DDP and A549 lung cancer cells in proteomic analysisVIMALDOAHNRNPA2B1PGK1PRDX4ANXA1PARK7STMN1PFN1P07437P09972P23528
Genes (9): HNRNPA2B1, ALDOA, STMN1, PARK7, PRDX4, PFN1, ANXA1, PGK1, VIM
